Paper: PMC4167927
Source: Rummagene, which extracts columns of genes from supplementary tables. Genes are given as human symbols even where the study used another organism, and not in the table's order.

Column: v1.xml-Table_III-Genes
Genes (15): BBS5 SDCCAG8 BBS12 BBS9 TTC8 BBS2 BBS4 BBS10 MKKS TRIM32 ARL6 BBS1 WDPCP LZTFL1 BBS7

Column: v1.xml-Table_III-Other_names
Genes (6): MKKS BBIP1 BBS9 ARL6 LZTFL1 TRIM32

Column: v1.xml-Table_IV-Genes
Genes (10): CEP41 ARL13B TCTN1 CSPP1 AHI1 TMEM237 PDE6D KIF7 NPHP1 OFD1

Column: v1.xml-Table_IV-Other_names
Genes (9): CEP164 AHI1 OFD1 TCTN1 ARL13B TMEM237 INPP5E CEP41 NPHP1

Column: v1.xml-Table_V-Genes
Genes (11): TMEM67 CEP290 MKS1 TCTN2 TMEM138 B9D1 B9D2 CC2D2A TMEM216 NPHP3 TMEM231
